Paper: PMC6131244 (part 1 of 2)
Gene lists read by software from the paper's tables and supplementary files (Rummagene). Names were converted to human gene symbols, whatever the organism studied; row order is not kept.

Column: 41467_2018_6132_MOESM9_ESM.xlsx-TF_motifs_in_TAD-Target_TF
Caption: We examined interchromosomal correlations between the copy number aberrations at the 3**7**  Supplementary Data 7
Genes (5): FOXA1, HNF4A, KLF5, MYC, TCF7L2

Column: 41467_2018_6132_MOESM3_ESM.xlsx-Peaks-DOWNSTREAM
Caption: to copy number neutral loss of heterozygosity (LOH)). The resulting graphs were smoothed in **1**  Supplementary Data 1
Genes (147): ADA, ADGRD2, ADGRF1, ADSS1, AHR, AMDHD1, AMZ2, ASCL2, ATG16L2, BHLHA9, BHLHE40, BRINP3, CCL26, CCN6, CDH4, CDH9, CDK1, CDT1, CENPC, CHST8, CRYL1, CSPG4, CSTF2T, CTF1, DCAF5, DGCR2, DMRTA1, ENPP6, EPC2, EPX, EPYC, ERFE, ETFBKMT, F7, FAM25A, FAT3, FKBP4, FOXI1, FOXK2, FTCDNL1, FUT2, GPRC5D, GRID2, GRM3, HABP2, HS1BP3, HTR2A, IGDCC3, IL7R, IMMP2L, KCNK1, KCTD4, KDM6B, KIF16B, KIF20B, KLF12, KLF6, KLKB1, LCN10, LETM1, LHFPL1, LIPI, LMF1, LMNTD1, LRCH1, LRRC53, LSS, MAPK4, MARCKS, MBNL1, MCPH1, MCTP2, MDFIC, MICALL2, MISP, MKNK2, MRGPRG, MRPL39, MUC8, MYC, MYT1L, NAPRT, NCAM2, NEDD4L, NOL9, NR2C1, ONECUT3, OR13A1, OR8B2, PACRG, PARD3, PAXIP1, PDLIM3, PFKP, PHF21B, PLA2G4D, PLCB4, POU5F1B, PRMT6, PRMT8, PROZ, PRXL2B, PSMD3, PTGR2, PTPRG, RANBP10, RASA3, REEP4, REM2, RIPK2, RTEL1, SCARB1, SEC23A, SEMA3A, SERTAD4, SETD2, SF1, SLC23A2, SLC39A11, SLC6A18, SMARCA2, SOX4, SRP19, STEAP1, SYF2, TACC1, TBCK, TBL1XR1, TCOF1, TENM3, TEX35, TGIF1, TIGAR, TMEM114, TMTC4, TPRG1, TRPM2, TYRP1, UNC119, USP12, XRCC3, YES1, YWHAB, ZFP36L2, ZFP92, ZNF74, ZNF804B

Column: 41467_2018_6132_MOESM3_ESM.xlsx-Peaks-ENSG
Caption: to copy number neutral loss of heterozygosity (LOH)). The resulting graphs were smoothed in **1**  Supplementary Data 1
Genes (582): AADAC, AADACL2, ABCB1, ABR, ACD, ACOT7, ACSL4, ACTN1, ACVR2A, ADAM22, ADAMTSL5, ADARB2, ADAT3, ADGRF5, ADIRF, ADPRHL1, AGPAT2, AGR2, AGR3, AGRP, AIRE, ALG13, ALS2CL, ALYREF, AMMECR1, ANAPC11, ANK3, ANKDD1A, ANKRD37, ANKRD66, ANTKMT, APC, APOLD1, ARAP1, ARHGAP8, ARHGDIA, ARHGEF38, ARL16, ARSI, ASPSCR1, ASTN1, ATG4A, ATP11A, ATP4B, ATP6V0D1, ATP8B1, BAG5, BCL7C, BMPR1A, BPTF, BRINP2, BSG, BTBD2, BZW2, C16orf86, C17orf58, C1orf74, C2CD4C, CA11, CACNA1C, CACNA2D1, CAMK1G, CAMK2A, CAPN15, CAPN6, CARMIL2, CBY2, CCDC110, CCDC12, CCDC137, CCDC188, CCDC38, CCDC57, CCDC78, CCER1, CCND2, CCSER1, CD7, CDC34, CDC42BPB, CDH26, CDKAL1, CDX1, CEBPA, CEBPG, CENPX, CEP83, CETN1, CETN2, CFAP119, CFAP410, CFAP96, CFAP97, CHD2, CHRDL1, CHTF18, CIAO3, CILP, CIMAP1D, CKB, CLEC14A, CLIC4, CLPX, CLUL1, COA8, COL4A5, COL4A6, COL6A2, COLEC12, CPB2, CRADD, CSAG1, CSF1R, CSMD1, CSNK1D, CSNK1G2, CTCF, CUEDC1, CYBC1, CYP39A1, CYP4V2, DBF4, DBP, DCTPP1, DCUN1D2, DCX, DCXR, DDX47, DENND5B, DEPP1, DGCR6L, DGCR8, DIPK1B, DNAAF6, DNAH2, DNAI7, DOCK2, DPP6, DUS1L, DYNLL2, EFNB3, EGFL7, EIF5, ENKD1, ENOSF1, EPHA5, ERBB2, ESD, ESPN, ESPNL, ETFRF1, EXOC3L4, F10, F7, FAM149A, FAM217B, FASN, FBRS, FBXL16, FECH, FGD6, FGF22, FGFR1, FGFR3, FHIP2B, FHIT, FNDC11, FOXA1, FOXN1, FOXP2, FPGT, FPGT-TNNI3K, FRMPD3, FSTL3, FTCD, FYN, G0S2, GAS6, GCGR, GEMIN4, GFOD2, GGACT, GJA3, GJB2, GJB6, GLOD4, GMDS, GMEB2, GNG13, GPALPP1, GPATCH1, GPR153, GPR85, GPRC5A, GPS1, GRB7, GRK1, GRTP1, GSDMA, GSDMB, GSDMD, GSTCD, GTF2F2, GTF2IRD2, GTF2IRD2B, GTPBP4, GUCY2F, GZMM, HAGHL, HCN2, HELZ2, HES2, HES5, HEXD, HGS, HIP1, HNF4A, HR, HSD11B1, HSD11B2, IDI1, IDI2, IFIT1, IFIT1B, IFIT2, IFIT3, IFIT5, IFT20, IGF2, IKZF3, IMP3, INF2, INS, INS-IGF2, INSYN2B, INTS12, IRF6, IRS4, ITGAL, ITGB1, ITPR1, JMJD8, KBTBD13, KCNE5, KLC1, KLF5, KLHL30, KPNA2, KRAS, LAMA4, LAMB3, LARP4B, LCP1, LIAT1, LIPA, LPP, LRCH1, LRP10, LRP2BP, LRP3, LRRC3C, LRRC45, LRRC63, LRRIQ3, MACROD2, MADCAM1, MAFG, MAGEA1, MAGEA3, MAN2C1, MAP3K21, MARK3, MBD3, MBD5, MCF2L, MCRIP1, MCRIP2, MEP1A, METAP2, METRN, METTL26, MEX3D, MID2, MIDEAS, MIEN1, MMP14, MMRN2, MORN1, MRM3, MROH6, MRPL12, MRPL52, MSLN, MTFMT, MYADML2, MYC, MYL12A, MYL12B, MYL3, MYOM1, NAALADL2, NARF, NARS1, NBEAL2, NCBP2L, NCF1, NCOR2, NDUFA12, NEK6, NHLRC4, NOL11, NOTCH1, NOTUM, NPB, NPLOC4, NPNT, NRP1, NRXN2, NSDHL, NTN4, NTN5, NUFIP1, NUP62CL, NXN, NXT2, OGFOD3, OR10D3, OR4D1, OR4D2, OR8D1, OR8G5, ORC4, ORMDL3, OSBPL5, OXLD1, P4HB, PAK3, PALM, PANK1, PANK4, PARD6A, PARP16, PCCA, PCLO, PCNX2, PCYT2, PDCD7, PDE2A, PDE4D, PDE6G, PDGFRB, PEPD, PEX10, PFKL, PFKP, PGAP3, PHKG2, PIEZO1, PIGQ, PITPNC1, PITRM1, PKIG, PLA2G4E, PLA2G7, PLCB1, PLCH2, PLEKHG5, PLK5, PLXNC1, PNMA3, PNMA5, PNMA6A, PNMT, POLDIP2, POLRMT, POU5F1B, PPDPF, PPIF, PPP1R1B, PPP1R27, PPP1R3A, PPP1R3D, PRKG1, PRKN, PRLR, PRND, PRNP, PRODH, PRPS1, PRR14, PRR35, PRR5, PRR5-ARHGAP8, PRSS57, PSMB7, PSMD10, PTEN, PTH1R, PTK6, PTPN9, PTPRD, PXDN, PYCR1, PYGM, RAB11FIP3, RAB40C, RAC3, RANBP1, RASAL2, RASGRP2, RASL12, RASSF2, RASSF4, RBFOX1, RBM41, RER1, RFLNB, RFNG, RFPL4B, RGMA, RHBDL1, RHOB, RHOT2, RIMS4, RIPOR1, RNF126, RNF40, RPH3AL, RPL18, RPUSD1, RTL4, RTL9, RTN4R, RUBCNL, RUNDC3B, RUNX3, SACK1E, SAMTOR, SARM1, SATB2, SCAMP4, SCLY, SEC16B, SECTM1, SEMA3A, SEMA3D, SEMA3E, SEPHS2, SERINC3, SERTM2, SHC2, SIAH3, SIN3A, SINHCAF, SIRT7, SKA1, SLC13A2, SLC16A12, SLC16A3, SLC22A11, SLC22A12, SLC25A10, SLC25A27, SLC25A4, SLC25A40, SLC46A1, SLC51B, SLC6A19, SLC6A7, SLC7A10, SLC7A7, SLC9D1, SMAD4, SMIM30, SNCG, SNRPF, SNTG2, SNUPN, SNX25, SNX33, SPACA4, SPATC1L, SPEF2, SPG21, SPHK2, SRCAP, SRI, SRMS, SRSF1, SSTR1, STARD10, STARD3, STEAP4, STMN3, STOX2, STUB1, SUCNR1, SULT2B1, SYCP2, SYT14, TACC3, TCAP, TCF3, TCF7L2, TDRD6, TECRL, TEX13B, TEX19, TFDP1, TH, THADA, TIMM22, TLCD3A, TLR3, TMCC3, TMEM129, TMEM164, TMEM18, TMEM255B, TMEM72, TMEM97, TMIE, TNFAIP1, TNFAIP2, TNFRSF14, TNFRSF25, TNNI3K, TPGS1, TPO, TPPP3, TRAF3IP2, TRAF3IP3, TRIM73, TRMT2A, TRMT61A, TRPC5, TSC22D3, TSPAN13, TSPAN9, TTC6, TTPAL, TYMS, UBAP1L, UBE2F, UFSP2, UQCR11, USP44, UTP25, UTS2R, VEZF1, VEZT, VMA12, VPS53, VSIG1, VTN, VWA5A, WDR24, WDR37, WDR88, WDR90, WFIKKN1, WWOX, ZC3H13, ZC3H3, ZCCHC24, ZDHHC1, ZDHHC8, ZMIZ1, ZMYM2, ZNF185, ZNF22, ZNF275, ZNF629, ZNF688, ZNF689, ZNF747, ZNF764, ZNF768, ZNF771, ZNF785, ZNF804B, ZPBP2

Column: 41467_2018_6132_MOESM3_ESM.xlsx-Peaks-GENENAME
Caption: to copy number neutral loss of heterozygosity (LOH)). The resulting graphs were smoothed in **1**  Supplementary Data 1
Genes (590): AADAC, AADACL2, ABCB1, ABR, ACD, ACOT7, ACSL4, ACTN1, ACVR2A, ADAM22, ADAMTSL5, ADARB2, ADAT3, ADGRF5, ADIRF, ADPRHL1, AGPAT2, AGR2, AGR3, AGRP, AIRE, ALG13, ALS2CL, ALYREF, AMMECR1, ANAPC11, ANK3, ANKDD1A, ANKRD37, ANKRD66, ANTKMT, APC, APOLD1, ARAP1, ARHGAP8, ARHGDIA, ARHGEF38, ARL16, ARSI, ASPSCR1, ASTN1, ATG4A, ATP11A, ATP4B, ATP6V0D1, ATP8B1, BAG5, BCL7C, BMPR1A, BPTF, BRINP2, BSG, BTBD2, BZW2, C16orf86, C17orf58, C1orf74, C2CD4C, CA11, CACNA1C, CACNA2D1, CAMK1G, CAMK2A, CAPN15, CAPN6, CARMIL2, CASTOR2, CBY2, CCDC110, CCDC12, CCDC137, CCDC38, CCDC57, CCDC78, CCER1, CCND2, CCSER1, CD7, CDC34, CDC42BPB, CDH26, CDKAL1, CDX1, CEBPA, CEBPG, CEP83, CETN1, CETN2, CFAP119, CFAP410, CFAP96, CFAP97, CHD2, CHRDL1, CHTF18, CIAO3, CILP, CIMAP1D, CKB, CLEC14A, CLIC4, CLPX, CLUL1, COA8, COL4A5, COL4A6, COL6A2, COLEC12, CPB2, CRADD, CSAG1, CSF1R, CSMD1, CSNK1D, CSNK1G2, CTCF, CUEDC1, CYBC1, CYP39A1, CYP4V2, DBF4, DBP, DCTPP1, DCUN1D2, DCX, DCXR, DDX47, DENND5B, DEPP1, DGCR6L, DGCR8, DIPK1B, DNAAF6, DNAH2, DNAI7, DOCK2, DPP6, DUS1L, DYNLL2, EFNB3, EGFL7, EIF5, ENKD1, ENOSF1, EPHA5, ERBB2, ESD, ESPN, ESPNL, ETFRF1, EXOC3L4, F10, F7, FAM149A, FAM217B, FASN, FBRS, FBXL16, FECH, FGD6, FGF22, FGFR1, FGFR3, FHIP2B, FHIT, FNDC11, FOXA1, FOXN1, FOXP2, FPGT, FPGT-TNNI3K, FRMPD3, FSTL3, FTCD, FYN, G0S2, GAS6, GCGR, GEMIN4, GFOD2, GGACT, GGTLC3, GJA3, GJB2, GJB6, GLOD4, GMDS, GMEB2, GNG13, GPALPP1, GPATCH1, GPR153, GPR85, GPRC5A, GPS1, GRB7, GRK1, GRTP1, GSDMA, GSDMB, GSDMD, GSTCD, GTF2F2, GTF2I, GTF2IRD2, GTF2IRD2B, GTPBP4, GUCY2F, GZMM, HAGHL, HCN2, HELZ2, HES2, HES5, HEXD, HGS, HIP1, HNF4A, HR, HSD11B1, HSD11B2, IDI1, IDI2, IFIT1, IFIT1B, IFIT2, IFIT3, IFIT5, IFT20, IGF2, IKZF3, IMP3, INF2, INS, INS-IGF2, INSYN2B, INTS12, IRF6, IRS4, ITGAL, ITGB1, ITPR1, JMJD8, KBTBD13, KCNE5, KLC1, KLF5, KLHL30, KPNA2, KRAS, LAMA4, LAMB3, LARP4B, LCP1, LIAT1, LIPA, LPP, LRCH1, LRP10, LRP2BP, LRP3, LRRC3C, LRRC45, LRRC63, LRRIQ3, MACROD2, MADCAM1, MAFG, MAGEA1, MAGEA2, MAGEA3, MAN2C1, MAP3K21, MARK3, MBD3, MBD5, MCF2L, MCRIP1, MCRIP2, MEP1A, METAP2, METRN, METTL26, MEX3D, MID2, MIDEAS, MIEN1, MMP14, MMRN2, MORN1, MRM3, MROH6, MRPL12, MRPL52, MSLN, MTFMT, MYADML2, MYC, MYL12A, MYL12B, MYL3, MYOM1, NAALADL2, NARF, NARS1, NBEAL2, NCBP2L, NCF1, NCOR2, NDUFA12, NEK6, NHLRC4, NOL11, NOTCH1, NOTUM, NPB, NPLOC4, NPNT, NRP1, NRXN2, NSDHL, NTN4, NTN5, NUDT18, NUFIP1, NUP62CL, NXN, NXT2, OGFOD3, OR10D3, OR4D1, OR4D2, OR8D1, OR8D2, OR8G5, ORC4, ORMDL3, OSBPL5, OXLD1, P4HB, PAK3, PALM, PANK1, PANK4, PARD6A, PARP16, PCCA, PCLO, PCNX2, PCYT2, PDCD7, PDE2A, PDE4D, PDE6G, PDGFRB, PEPD, PEX10, PFKL, PFKP, PGAP3, PHKG2, PIEZO1, PIGQ, PITPNC1, PITRM1, PKIG, PLA2G4E, PLA2G7, PLCB1, PLCH2, PLEKHG5, PLK5, PLXNC1, PNMA3, PNMA5, PNMA6A, PNMT, POLDIP2, POLRMT, POM121C, POU5F1B, PPDPF, PPIF, PPP1R1B, PPP1R27, PPP1R3A, PPP1R3D, PRKG1, PRKN, PRLR, PRND, PRNP, PRODH, PRPS1, PRR14, PRR35, PRR5, PRR5-ARHGAP8, PRSS50, PRSS57, PSMB7, PSMD10, PTEN, PTH1R, PTK6, PTPN9, PTPRD, PXDN, PYCR1, PYGM, RAB11FIP3, RAB40C, RAC3, RANBP1, RASAL2, RASGRP2, RASL12, RASSF2, RASSF4, RBFOX1, RBM41, RCC1L, RER1, RFLNB, RFNG, RFPL4B, RGMA, RHBDL1, RHOB, RHOT2, RIMBP3, RIMS4, RIPOR1, RNF126, RNF40, RPH3AL, RPL18, RPUSD1, RTL4, RTL9, RTN4R, RUBCNL, RUNDC3B, RUNX3, SACK1E, SAMTOR, SARM1, SATB2, SCAMP4, SCLY, SEC16B, SECTM1, SEMA3A, SEMA3D, SEMA3E, SEPHS2, SERINC3, SERTM2, SHC2, SIAH3, SIN3A, SINHCAF, SIRT7, SKA1, SLC13A2, SLC16A12, SLC16A3, SLC22A11, SLC22A12, SLC25A10, SLC25A27, SLC25A4, SLC25A40, SLC46A1, SLC51B, SLC6A19, SLC6A7, SLC7A10, SLC7A7, SLC9D1, SMAD4, SMIM30, SNCG, SNRPF, SNTG2, SNUPN, SNX25, SNX33, SPACA4, SPATC1L, SPEF2, SPG21, SPHK2, SRCAP, SRI, SRMS, SRSF1, SSTR1, STARD10, STARD3, STEAP4, STMN3, STOX2, STUB1, SUCNR1, SULT2B1, SYCP2, SYT14, TACC3, TCAP, TCF3, TCF7L2, TDRD6, TECRL, TEX13B, TEX19, TFDP1, TH, THADA, TIMM22, TLCD3A, TLR3, TMCC3, TMEM129, TMEM164, TMEM18, TMEM255B, TMEM72, TMEM97, TMIE, TNFAIP1, TNFAIP2, TNFRSF14, TNFRSF25, TNNI3K, TPGS1, TPO, TPPP3, TRAF3IP2, TRAF3IP3, TRIM73, TRMT2A, TRMT61A, TRPC5, TSC22D3, TSPAN13, TSPAN9, TTC6, TTPAL, TYMS, UBAP1L, UBE2F, UFSP2, UQCR11, USP44, UTP25, UTS2R, VEZF1, VEZT, VMA12, VPS53, VSIG1, VTN, VWA5A, WDR24, WDR37, WDR88, WDR90, WFIKKN1, WWOX, ZC3H13, ZC3H3, ZCCHC24, ZDHHC1, ZDHHC8, ZMIZ1, ZMYM2, ZNF185, ZNF22, ZNF275, ZNF629, ZNF688, ZNF689, ZNF747, ZNF764, ZNF768, ZNF771, ZNF785, ZNF804B, ZPBP2

Column: 41467_2018_6132_MOESM3_ESM.xlsx-Peaks-UPSTREAM
Caption: to copy number neutral loss of heterozygosity (LOH)). The resulting graphs were smoothed in **1**  Supplementary Data 1
Genes (144): A1CF, ABCB4, ABHD17A, ACTR3B, ADARB2, ADGRL3, ADRA1D, AGPAT4, AGXT2, ALKAL2, AMN, AMY1C, ANKMY2, ATP11A, ATP2B1, CARS1, CCDC7, CDH10, CDKN1B, CDKN2B, CH25H, CHORDC1, CLEC3A, CLPB, COL6A1, CRIPTO, CTU2, CXCL12, CXXC1, DCP1B, DDX11, DECR2, DGCR6, DIP2C, DMAC1, DMRT2, DMTN, DNMT3L, DOC2B, E2F3, EEF1A2, EEF2KMT, EHD4, ERICH6B, FAAP100, FAM174B, FAM229B, FLRT3, FOXC1, GALNT9, GPR12, GTF2IRD1, HAAO, HELT, HES3, HGF, HMGXB3, IGSF10, IRAG2, KCNK15, LAMP1, LDB3, LETM2, LHX2, LMTK3, LPIN2, LRATD2, LRRC36, MAFA, MAGEA12, MIPOL1, MMP16, MMRN1, MORC4, MRPL23, MRPS23, MYOM2, NCAM2, NEGR1, NEIL1, NEUROD2, NLGN1, NLK, NR2C1, NTPCR, ONECUT2, OR10G7, OXA1L, PAPPA2, PARP11, PHACTR3, PIBF1, PLA2G4A, PLCL1, PLEKHO2, PLXNA2, PNMA1, POU5F1B, PPA2, PSMD12, PUM2, R3HDML, RAB3C, RAMP1, RCAN2, REEP6, REV3L, RFLNA, RFPL4B, RHPN2, RPS24, RPS6KA4, RTL6, RUBCNL, SEMA3E, SKI, SLBP, SLC12A7, SOCS2, SORBS2, SOX9, SPDL1, SPMAP2, SRRM1, SUMF1, TANGO2, TEAD4, TEX47, THOC1, TMEM168, TMEM179, TMPRSS15, TMX4, TRAPPC11, TSC22D1, TUBGCP3, UNCX, VTI1A, WRAP53, ZEB2, ZFP36L1, ZIC2, ZMYM5, ZNF48

Column: 41467_2018_6132_MOESM5_ESM.xlsx-tumor_RNAseq-Gene
Caption: FDR < 10%, Table 1, Supplementary Figure 4, Supplementary Table 2 and Supplementary Data **3**  Supplementary Data 3
Genes (976): AADAC, AADACL2, ABCB1, ABCB4, ABHD17A, ABR, ACD, ACOT7, ACSL4, ACTN1, ACTR3B, ACVR2A, ADA, ADAM22, ADAMTSL5, ADARB2, ADAT3, ADGRD2, ADGRF1, ADGRF5, ADIRF, ADPRHL1, ADSS1, AGPAT2, AGPAT4, AGR2, AGR3, AGRP, AGXT2, AHR, AIMP1, AIRE, AKT1, ALDOC, ALG13, ALS2CL, ALYREF, AMDHD1, AMMECR1, AMN, ANAPC11, ANK3, ANKDD1A, ANKMY2, ANKRD37, ANKRD66, ANTKMT, APBA1, APC, APOLD1, APRT, ARAP1, ARHGAP8, ARHGDIA, ARHGEF38, ARL16, ARSI, ASCL2, ASPSCR1, ASTN1, ATAD1, ATG16L2, ATG4A, ATP11A, ATP4B, ATP6V0D1, ATP6V1A, ATP8B1, ATP8B3, BAG5, BCL7C, BHLHA9, BHLHE40, BMPR1A, BPTF, BRINP2, BSG, BTBD2, BUB3, BZW2, C11orf21, C16orf86, C17orf58, C1orf74, C2CD4C, CA11, CACNA1C, CACNA2D1, CAMK1G, CAMK2A, CAPN15, CAPN6, CARMIL2, CARS1, CASTOR2, CBY2, CCDC110, CCDC12, CCDC137, CCDC38, CCDC57, CCDC7, CCDC78, CCER1, CCL24, CCL26, CCN5, CCN6, CCND2, CCSER1, CD7, CD74, CDC34, CDC42BPB, CDH26, CDK1, CDK12, CDKAL1, CDKN1C, CDKN2B, CDT1, CDX1, CEBPA, CEBPG, CEP83, CETN1, CETN2, CFAP119, CFAP410, CFAP96, CFAP97, CH25H, CHD2, CHODL, CHRDL1, CHST8, CHTF18, CIAO2B, CIAO3, CILP, CIMAP1D, CKB, CLDN2, CLEC14A, CLIC4, CLPX, CLUL1, COA8, COL4A5, COL4A6, COL6A2, COLEC12, CPB2, CPXM1, CRADD, CRIPTO, CRYL1, CSAG1, CSF1R, CSF3, CSMD1, CSNK1D, CSNK1G2, CSPG4, CSTF2T, CTCF, CTF1, CTU2, CUEDC1, CUL4A, CXXC1, CYBC1, CYP39A1, CYP4V2, CYTH2, DBF4, DBP, DCTPP1, DCUN1D2, DCX, DCXR, DDX42, DDX47, DENND5B, DEPP1, DGCR6, DGCR6L, DGCR8, DIP2C, DIPK1B, DMRT2, DMRTA1, DMTN, DNAAF6, DNAH2, DNAI7, DNAL1, DNMT3L, DOC2B, DOCK2, DPP6, DUS1L, DYNLL2, EEF1A2, EEF2, EFNB3, EGFL7, EHD4, EIF5, EIF6, ELAC1, ENKD1, ENOSF1, ENPP6, EPHA5, EPRS1, EPX, EPYC, ERBB2, ERFE, ERICH6B, ESD, ESPN, ESPNL, ETFRF1, EXOC3L4, F10, F11, F7, FAAP100, FAM149A, FAM174B, FAM217B, FAM229B, FAM53A, FASN, FBRS, FBXL16, FCHSD2, FECH, FGD6, FGF17, FGF22, FGF23, FGFR1, FGFR3, FHIP2B, FHIT, FNDC11, FOXA1, FOXC1, FOXI1, FOXK2, FOXN1, FOXP2, FPGT, FRMPD3, FSCN2, FSTL3, FTCD, FUT2, FYN, G0S2, GALNS, GALNT9, GART, GAS6, GCGR, GEMIN4, GFOD2, GGACT, GGTLC3, GJA3, GJB2, GJB6, GLOD4, GMDS, GMEB2, GNG13, GNG5B, GPALPP1, GPATCH1, GPR12, GPR153, GPR85, GPRC5A, GPRC5D, GPS1, GRB7, GRK1, GRM3, GRTP1, GSDMA, GSDMB, GSDMD, GSTCD, GTF2F2, GTF2I, GTF2IRD1, GTF2IRD2, GTF2IRD2B, GTPBP4, GUCY2F, GZMM, HABP2, HAGHL, HAL, HCN2, HELT, HELZ2, HES2, HES3, HES5, HEXD, HGF, HGS, HIP1, HMGXB3, HNF4A, HR, HS1BP3, HSD11B1, HSD11B2, HTR2A, ICMT, ICOSLG, IDI1, IDI2, IFIT1, IFIT1B, IFIT2, IFIT3, IFIT5, IFT20, IFT88, IGF2, IKZF3, IL7R, ILKAP, IMMP2L, IMP3, INF2, INPP5E, INS, INS-IGF2, INSYN2B, INTS12, IRAG2, IRF6, ITGAL, ITGB1, ITPR1, IZUMO4, JMJD8, KBTBD13, KCNE5, KCNK1, KCNK15, KCNQ2, KCTD19, KCTD4, KDM6B, KERA, KLC1, KLF5, KLHL30, KLKB1, KLLN, KPNA2, KPNB1, KRAS, LAMA4, LAMB3, LAMP1, LARP4B, LCN10, LCN6, LCP1, LETM1, LETM2, LGI3, LHFPL1, LHX2, LIAT1, LIPA, LIPJ, LMF1, LMNTD1, LMTK3, LOC102724971, LPIN2, LPO, LPP, LRCH1, LRP10, LRP2BP, LRP3, LRRC36, LRRC3C, LRRC45, LRRC53, LRRC63, LRRIQ3, LSS, LUM, MACROD2, MADCAM1, MAFA, MAFG, MAGEA1, MAGEA12, MAGEA2, MAGEA3, MAMSTR, MAN2C1, MAP3K21, MAP3K4, MAPK4, MARK3, MBD3, MBD5, MBNL1, MCF2L, MCRIP1, MCRIP2, ME2, MED11, MEP1A, METAP2, METRN, METTL26, MEX3C, MEX3D, MICALL2, MID2, MIDEAS, MIEN1, MIER2, MIPOL1, MISP, MKNK2, MKS1, MMEL1, MMP14, MMRN2, MOB3A, MORC4, MORN1, MRGPRG, MRM3, MRO, MROH6, MRPL12, MRPL52, MRPS23, MSLN, MTFMT, MUC8, MYADML2, MYC, MYL12A, MYL12B, MYL3, MYOM1, MYT1L, NAA38, NAALADL2, NAPRT, NARF, NARS1, NBEAL2, NCBP2L, NCF1, NCOR2, NDUFA12, NEIL1, NEK6, NEUROD2, NHLRC4, NKD2, NOL11, NOL9, NOP2, NOTCH1, NOTUM, NPB, NPLOC4, NPM2, NPNT, NR2C1, NR5A1, NRP1, NRXN2, NSD2, NSDHL, NTN4, NTN5, NTPCR, NUDT18, NUFIP1, NUP62CL, NXN, NXT2, OGFOD3, ONECUT2, ONECUT3, OR10A5, OR10A6, OR10A7, OR10D3, OR10G2, OR10H3, OR10J1, OR10S1, OR10Z1, OR11A1, OR11H1, OR12D2, OR13C4, OR13J1, OR1A1, OR1L1, OR1L6, OR1N2, OR1S1, OR1S2, OR2A12, OR2A14, OR2AG1, OR2AJ1, OR2AT4, OR2B2, OR2B6, OR2H1, OR2K2, OR2L2, OR2L3, OR2L5, OR2M2, OR2T3, OR2T34, OR2T6, OR2W1, OR2Z1, OR3A1, OR4A47, OR4C13, OR4C46, OR4D1, OR4D10, OR4D2, OR4F6, OR4K14, OR4K17, OR4K2, OR4P4, OR4Q3, OR4X2, OR51A2, OR51B6, OR51F1, OR51L1, OR52B4, OR52E4, OR52E6, OR52H1, OR52I2, OR52K1, OR52N2, OR5AC2, OR5AK2, OR5AP2, OR5D16, OR5D18, OR5H15, OR5M8, OR5P3, OR6B1, OR6C65, OR6C68, OR6C75, OR6M1, OR6Y1, OR7C1, OR7C2, OR7E24, OR7G3, OR8B8, OR8D1, OR8D2, OR8D4, OR8G5, OR8H3, OR8K1, OR9G1, OR9I1, ORC4, ORMDL3, OSBPL5, OSBPL8, OXA1L, OXLD1, P4HB, PABPC1L, PACRG, PAK3, PALM, PANK1, PANK4, PAPPA2, PAPSS2, PARD3, PARD6A, PARP16, PCCA, PCID2, PCLO, PCNX2, PCSK4, PCYT2, PDCD7, PDE2A, PDE4D, PDE6G, PDGFRB, PDLIM3, PEPD, PEX10, PFKL, PFKP, PGAP3, PHACTR3, PHF21B, PHKG2, PIBF1, PIEZO1, PIF1, PIGQ, PIGS, PITPNC1, PITRM1, PKIG, PLA2G4A, PLA2G4D, PLA2G4E, PLA2G4F, PLA2G7, PLCB1, PLCB4, PLCH2, PLCL1, PLEKHG5, PLEKHO2, PLK1, PLK4, PLK5, PLXNC1, PNMA1, PNMA3, PNMA5, PNMA6A, PNMT, POLA2, POLDIP2, POLRMT, POM121C, POU5F1B, PPDPF, PPIF, PPP1R1B, PPP1R27, PPP1R3A, PPP1R3D, PRKG1, PRKN, PRLR, PRND, PRNP, PRODH, PROZ, PRPS1, PRR14, PRR35, PRR5, PRR5-ARHGAP8, PRSS50, PRSS57, PRTG, PRXL2B, PSMB7, PSMC2, PSMD10, PSMD3, PTEN, PTGS2, PTH1R, PTK6, PTPN9, PTPRD, PTPRG, PUM2, PXDN, PYCR1, PYGM, RAB11FIP3, RAB40C, RAC3, RAD51B, RAMP1, RANBP1, RANBP10, RASA3, RASAL2, RASGRP2, RASL12, RASSF2, RASSF4, RBFOX1, RBM23, RBM41, RBPMS2, RCAN2, RCC1L, REEP4, REEP6, REM2, RER1, RFC2, RFLNA, RFLNB, RFNG, RFPL4B, RGMA, RHBDL1, RHOB, RHOT2, RHPN2, RIMBP3, RIMS4, RIPK2, RIPOR1, RIPPLY1, RNF126, RNF40, RNLS, RPH3AL, RPL18, RPS14, RPS6KA4, RPUSD1, RTEL1, RTL4, RTL9, RTN4R, RUBCNL, RUNDC3B, RUNX3, SACK1E, SAMTOR, SARM1, SATB2, SCAMP4, SCARB1, SCARF2, SCLY, SEC16A, SEC16B, SECTM1, SEMA3A, SEMA3D, SEMA3E, SEPHS2, SEPTIN1, SERINC3, SERTAD4, SETD2, SF1, SF3B3, SFTPC, SHC2, SIAH3, SIN3A, SINHCAF, SIRT7, SIVA1, SKA1, SLBP, SLC12A7, SLC13A2, SLC16A12, SLC16A3, SLC22A11, SLC22A12, SLC23A2, SLC25A10, SLC25A27, SLC25A4, SLC25A40, SLC39A11, SLC46A1, SLC51B, SLC6A18, SLC6A19, SLC6A7, SLC7A10, SLC7A7, SLC9D1, SLIT3, SMAD4, SMARCA2, SMIM30, SNCG, SNRPF, SNTG2, SNUPN, SNX25, SNX33, SOCS2, SORBS2, SOX4, SOX9, SPACA4, SPACA7, SPATC1L, SPDL1, SPEF2, SPG21, SPHK2, SPMAP2, SRCAP, SRI, SRMS, SRP19, SRRM1, SRSF1, SSTR1, ST8SIA3, STARD10, STARD3, STEAP1, STEAP4, STMN3, STOX2, STUB1, SUCNR1, SULT2B1, SUMF1, SYCP2, SYT14, TACC1, TACC3, TANGO2, TBCK, TCAP, TCF3, TCF7L2, TCOF1, TDRD6, TEAD4, TECRL, TERT, TEX13B, TEX19, TEX47, TFDP1, TGFBR2, TH, THADA, THOC1, TIGAR, TIMM22, TLCD3A, TLR3, TMCC3, TMEM129, TMEM164, TMEM168, TMEM18, TMEM255B, TMEM72, TMEM88, TMEM97, TMIE, TMPRSS15, TMTC4, TNFAIP1, TNFAIP2, TNFRSF14, TNFRSF21, TNFRSF25, TNFRSF6B, TNNI3K, TP53, TPGS1, TPO, TPPP3, TRAF3, TRAF3IP2, TRAF3IP3, TRAPPC11, TRIM73, TRMT2A, TRMT61A, TRPC5, TRPM2, TSC22D3, TSNAXIP1, TSPAN13, TSPAN32, TSPAN9, TTC27, TTC6, TTPAL, TUBE1, TUBGCP3, TYMS, UBAP1L, UBE2F, UBE3B, UFSP2, UNC119, UNCX, UQCR11, USP12, USP14, USP44, UTP25, UTS2R, VEZF1, VEZT, VMA12, VPS39, VPS53, VSIG1, VTN, VWA5A, WASF3, WDR24, WDR37, WDR43, WDR70, WDR88, WDR90, WFIKKN1, WRAP53, WWOX, XPO1, YARS1, YES1, YWHAB, ZC3H13, ZC3H3, ZCCHC24, ZDHHC1, ZDHHC8, ZFP36L1, ZFP36L2, ZIC2, ZMIZ1, ZMYM2, ZMYM5, ZNF185, ZNF22, ZNF275, ZNF48, ZNF629, ZNF688, ZNF689, ZNF74, ZNF747, ZNF764, ZNF768, ZNF771, ZNF785, ZNF804B, ZPBP2

Column: 41467_2018_6132_MOESM5_ESM.xlsx-tumor_RNAseq-Ensembl_gene_id
Caption: FDR < 10%, Table 1, Supplementary Figure 4, Supplementary Table 2 and Supplementary Data **3**  Supplementary Data 3
Genes (957): AADAC, AADACL2, ABCB1, ABCB4, ABHD17A, ABR, ACD, ACOT7, ACSL4, ACTN1, ACTR3B, ACVR2A, ADA, ADAM22, ADAMTSL5, ADARB2, ADAT3, ADGRD2, ADGRF1, ADGRF5, ADIRF, ADPRHL1, ADSS1, AGPAT2, AGPAT4, AGR2, AGR3, AGRP, AGXT2, AHR, AIMP1, AIRE, AKT1, ALDOC, ALG13, ALS2CL, ALYREF, AMDHD1, AMMECR1, AMN, ANAPC11, ANK3, ANKDD1A, ANKMY2, ANKRD37, ANKRD66, ANTKMT, APBA1, APC, APOLD1, APRT, ARAP1, ARHGAP8, ARHGDIA, ARHGEF38, ARL16, ARSI, ASCL2, ASPSCR1, ASTN1, ATAD1, ATG16L2, ATG4A, ATP11A, ATP4B, ATP6V0D1, ATP6V1A, ATP8B1, ATP8B3, BAG5, BCL7C, BHLHA9, BHLHE40, BMPR1A, BPTF, BRINP2, BSG, BTBD2, BUB3, BZW2, C11orf21, C16orf86, C17orf58, C1orf74, C2CD4C, CA11, CACNA1C, CACNA2D1, CAMK1G, CAMK2A, CAPN15, CAPN6, CARMIL2, CARS1, CBY2, CCDC110, CCDC12, CCDC137, CCDC188, CCDC38, CCDC57, CCDC7, CCDC78, CCER1, CCL24, CCL26, CCN5, CCN6, CCND2, CCSER1, CD7, CD74, CDC34, CDC42BPB, CDH26, CDK1, CDK12, CDKAL1, CDKN1C, CDKN2B, CDT1, CDX1, CEBPA, CEBPG, CENPX, CEP83, CETN1, CETN2, CFAP119, CFAP410, CFAP96, CFAP97, CH25H, CHD2, CHODL, CHRDL1, CHST8, CHTF18, CIAO2B, CIAO3, CILP, CIMAP1D, CKB, CLDN2, CLEC14A, CLIC4, CLPX, CLUL1, COA8, COL4A5, COL4A6, COL6A2, COLEC12, CPB2, CPXM1, CRADD, CRIPTO, CRYL1, CSAG1, CSF1R, CSF3, CSMD1, CSNK1D, CSNK1G2, CSPG4, CSTF2T, CTCF, CTF1, CTU2, CUEDC1, CUL4A, CXXC1, CYBC1, CYP39A1, CYP4V2, CYTH2, DBF4, DBP, DCTPP1, DCUN1D2, DCX, DCXR, DDX42, DDX47, DENND5B, DEPP1, DGCR6, DGCR6L, DGCR8, DIP2C, DIPK1B, DMRT2, DMRTA1, DMTN, DNAAF6, DNAH2, DNAI7, DNAL1, DNMT3L, DOC2B, DOCK2, DPP6, DUS1L, DYNLL2, EEF1A2, EEF2, EFNB3, EGFL7, EHD4, EIF5, EIF6, ELAC1, ENKD1, ENOSF1, ENPP6, EPHA5, EPRS1, EPX, EPYC, ERBB2, ERFE, ERICH6B, ESD, ESPN, ESPNL, ETFRF1, EXOC3L4, F10, F11, F7, FAAP100, FAM149A, FAM174B, FAM217B, FAM229B, FAM53A, FASN, FBRS, FBXL16, FCHSD2, FECH, FGD6, FGF17, FGF22, FGF23, FGFR1, FGFR3, FHIP2B, FHIT, FNDC11, FOXA1, FOXC1, FOXI1, FOXK2, FOXN1, FOXP2, FPGT, FRMPD3, FSCN2, FSTL3, FTCD, FUT2, FYN, G0S2, GALNS, GALNT9, GARS1, GART, GAS6, GCGR, GEMIN4, GFOD2, GGACT, GJA3, GJB2, GJB6, GLOD4, GMDS, GMEB2, GNG13, GNG5B, GPALPP1, GPATCH1, GPR12, GPR153, GPR85, GPRC5A, GPRC5D, GPS1, GRB7, GRK1, GRM3, GRTP1, GSDMA, GSDMB, GSDMD, GSTCD, GTF2F2, GTF2IRD1, GTF2IRD2, GTF2IRD2B, GTPBP4, GUCY2F, GZMM, HABP2, HAGHL, HAL, HCN2, HELT, HELZ2, HES2, HES3, HES5, HEXD, HGF, HGS, HIP1, HMGXB3, HNF4A, HR, HS1BP3, HSD11B1, HSD11B2, HTR2A, ICMT, ICOSLG, IDI1, IDI2, IFIT1, IFIT1B, IFIT2, IFIT3, IFIT5, IFT20, IFT88, IGF2, IKZF3, IL7R, ILKAP, IMMP2L, IMP3, INF2, INPP5E, INS, INS-IGF2, INSYN2B, INTS12, IRAG2, IRF6, ITGAL, ITGB1, ITPR1, IZUMO4, JMJD8, KBTBD13, KCNE5, KCNK1, KCNK15, KCNQ2, KCTD19, KCTD4, KDM6B, KERA, KLC1, KLF5, KLHL30, KLKB1, KLLN, KPNA2, KPNB1, KRAS, LAMA4, LAMB3, LAMP1, LARP4B, LCN10, LCP1, LETM1, LETM2, LGI3, LHFPL1, LHX2, LIAT1, LIPA, LIPJ, LMF1, LMNTD1, LMTK3, LPIN2, LPO, LPP, LRCH1, LRP10, LRP2BP, LRP3, LRRC36, LRRC3C, LRRC45, LRRC53, LRRC63, LRRIQ3, LSS, LUM, MACROD2, MADCAM1, MAFA, MAFG, MAGEA1, MAGEA12, MAGEA3, MAMSTR, MAN2C1, MAP3K21, MAP3K4, MAPK4, MARK3, MBD3, MBD5, MBNL1, MCF2L, MCRIP1, MCRIP2, ME2, MED11, MEP1A, METAP2, METRN, METTL26, MEX3C, MEX3D, MICALL2, MID2, MIDEAS, MIEN1, MIER2, MIPOL1, MISP, MKNK2, MKS1, MMEL1, MMP14, MMRN2, MOB3A, MORC4, MORN1, MRGPRG, MRM3, MRO, MROH6, MRPL12, MRPL52, MRPS23, MSLN, MTFMT, MYADML2, MYC, MYL12A, MYL12B, MYL3, MYOM1, MYT1L, NAA38, NAALADL2, NAPRT, NARF, NARS1, NBEAL2, NCBP2L, NCF1, NCOR2, NDUFA12, NEIL1, NEK6, NEUROD2, NHLRC4, NKD2, NOL11, NOL9, NOP2, NOTCH1, NOTUM, NPB, NPLOC4, NPM2, NPNT, NR2C1, NR5A1, NRP1, NRXN2, NSD2, NSDHL, NTN4, NTN5, NTPCR, NUFIP1, NUP62CL, NXN, NXT2, OGFOD3, ONECUT2, ONECUT3, OR10A5, OR10A7, OR10D3, OR10G2, OR10H3, OR10J1, OR10S1, OR10Z1, OR11A1, OR11H1, OR13C4, OR13J1, OR1A1, OR1L1, OR1L6, OR1N2, OR1S2, OR2A12, OR2A14, OR2AJ1, OR2AT4, OR2B2, OR2B6, OR2H1, OR2K2, OR2L2, OR2L3, OR2L5, OR2M2, OR2T3, OR2T34, OR2T6, OR2W1, OR2Z1, OR3A1, OR4A47, OR4C13, OR4C46, OR4D1, OR4D10, OR4D2, OR4F6, OR4K14, OR4K17, OR4K2, OR4P4, OR4Q3, OR4X2, OR51A2, OR51B6, OR51L1, OR52B4, OR52E4, OR52E6, OR52H1, OR52I2, OR52K1, OR52N2, OR5AC2, OR5AK2, OR5AP2, OR5D16, OR5D18, OR5H15, OR5M8, OR5P3, OR6B1, OR6C65, OR6C68, OR6C75, OR6M1, OR6Y1, OR7C1, OR7C2, OR7E24, OR7G3, OR8B8, OR8D1, OR8D4, OR8G5, OR8H3, OR8K1, OR9G1, OR9I1, ORC4, ORMDL3, OSBPL5, OSBPL8, OXA1L, OXLD1, P4HB, PABPC1L, PACRG, PAK3, PALM, PANK1, PANK4, PAPPA2, PAPSS2, PARD3, PARD6A, PARP16, PCCA, PCID2, PCLO, PCNX2, PCSK4, PCYT2, PDCD7, PDE2A, PDE4D, PDE6G, PDGFRB, PDLIM3, PEPD, PEX10, PFKL, PFKP, PGAP3, PHACTR3, PHF21B, PHKG2, PIBF1, PIEZO1, PIF1, PIGQ, PIGS, PITPNC1, PITRM1, PKIG, PLA2G4A, PLA2G4D, PLA2G4E, PLA2G4F, PLA2G7, PLCB1, PLCB4, PLCH2, PLCL1, PLEKHG5, PLEKHO2, PLK1, PLK4, PLK5, PLXNC1, PNMA1, PNMA3, PNMA5, PNMA6A, PNMT, POLA2, POLDIP2, POLRMT, POU5F1B, PPDPF, PPIF, PPP1R1B, PPP1R27, PPP1R3A, PPP1R3D, PRKG1, PRKN, PRLR, PRND, PRNP, PRODH, PROZ, PRPS1, PRR14, PRR35, PRR5, PRR5-ARHGAP8, PRSS57, PRTG, PRXL2B, PSMB7, PSMC2, PSMD10, PSMD3, PTEN, PTGS2, PTH1R, PTK6, PTPN9, PTPRD, PTPRG, PUM2, PXDN, PYCR1, PYGM, RAB11FIP3, RAB40C, RAC3, RAD51B, RAMP1, RANBP1, RANBP10, RASA3, RASAL2, RASGRP2, RASL12, RASSF2, RASSF4, RBFOX1, RBM23, RBM41, RBPMS2, RCAN2, REEP4, REEP6, REM2, RER1, RFC2, RFLNB, RFNG, RFPL4B, RGMA, RHBDL1, RHOB, RHOT2, RHPN2, RIMS4, RIPK2, RIPOR1, RIPPLY1, RNF126, RNF40, RNLS, RPH3AL, RPL18, RPS14, RPS6KA4, RPUSD1, RTEL1, RTL4, RTL9, RTN4R, RUBCNL, RUNDC3B, RUNX3, SACK1E, SAMTOR, SARM1, SATB2, SCAMP4, SCARB1, SCARF2, SCLY, SEC16A, SEC16B, SECTM1, SEMA3A, SEMA3D, SEMA3E, SEPHS2, SEPTIN1, SERINC3, SERTAD4, SETD2, SF1, SF3B3, SFTPC, SHC2, SIAH3, SIN3A, SINHCAF, SIRT7, SIVA1, SKA1, SLBP, SLC12A7, SLC13A2, SLC16A12, SLC16A3, SLC22A11, SLC22A12, SLC23A2, SLC25A27, SLC25A4, SLC25A40, SLC39A11, SLC46A1, SLC51B, SLC6A18, SLC6A19, SLC6A7, SLC7A10, SLC7A7, SLC9D1, SLIT3, SMAD4, SMARCA2, SMIM30, SNCG, SNRPF, SNTG2, SNUPN, SNX25, SNX33, SOCS2, SORBS2, SOX4, SOX9, SPACA4, SPACA7, SPATC1L, SPDL1, SPEF2, SPG21, SPHK2, SPMAP2, SRCAP, SRI, SRMS, SRP19, SRRM1, SRSF1, SSTR1, ST8SIA3, STARD10, STARD3, STEAP1, STEAP4, STMN3, STOX2, STUB1, SUCNR1, SULT2B1, SUMF1, SYCP2, SYT14, TACC1, TACC3, TANGO2, TBCK, TCAP, TCF3, TCF7L2, TCOF1, TDRD6, TEAD4, TECRL, TERT, TEX13B, TEX19, TEX47, TFDP1, TGFBR2, TH, THADA, THOC1, TIGAR, TIMM22, TLCD3A, TLR3, TMCC3, TMEM129, TMEM164, TMEM168, TMEM18, TMEM255B, TMEM72, TMEM88, TMEM97, TMIE, TMPRSS15, TMTC4, TNFAIP1, TNFAIP2, TNFRSF14, TNFRSF21, TNFRSF25, TNFRSF6B, TNNI3K, TP53, TPGS1, TPO, TPPP3, TRAF3, TRAF3IP2, TRAF3IP3, TRAPPC11, TRIM73, TRMT2A, TRMT61A, TRPC5, TRPM2, TSC22D3, TSNAXIP1, TSPAN13, TSPAN32, TSPAN9, TTC27, TTC6, TTPAL, TUBE1, TUBGCP3, TYMS, UBAP1L, UBE2F, UBE3B, UFSP2, UNC119, UNCX, USP12, USP14, USP44, UTP25, UTS2R, VEZF1, VEZT, VMA12, VPS39, VPS53, VSIG1, VTN, VWA5A, WASF3, WDR24, WDR37, WDR43, WDR70, WDR88, WDR90, WFIKKN1, WRAP53, WWOX, XPO1, YARS1, YES1, YWHAB, ZC3H13, ZC3H3, ZCCHC24, ZDHHC1, ZDHHC8, ZFP36L1, ZFP36L2, ZIC2, ZMIZ1, ZMYM2, ZMYM5, ZNF185, ZNF22, ZNF275, ZNF48, ZNF629, ZNF688, ZNF689, ZNF74, ZNF764, ZNF768, ZNF771, ZNF785, ZNF804B, ZPBP2
